Paper: PMC12193052
Gene lists read by software from the paper's tables and supplementary files (Rummagene). Names were converted to human gene symbols, whatever the organism studied; row order is not kept.

Column: pcbi.1013188.s006.csv--Receptor; pcbi.1013188.s007.csv--Gene; pcbi.1013188.s008.csv--Receptor
Genes (229): ITGB5, EPHA5, TRAF2, LRP6, ROR2, P2RX7, CCR4, KLRD1, CSF1R, CCR5, CCR6, ACTR2, FZD4, NTSR1, MPL, GRPR, TLR2, LTBR, HRH4, FGFR3, IL18R1, LRP2, ITGAV, ITGB8, TNFRSF11B, PDGFRA, ERBB4, HTR4, ITGAL, CD2, IL1R1, NRP2, CXCR3, AMHR2, HCRTR2, PROCR, RYK, ACVR1C, RAMP3, F2RL1, IL10RB, IL15RA, ROR1, IL1R2, ITGA4, HRH1, RXFP1, PTCH1, TNFRSF13B, SSTR2, FGFR4, ACVR2B, HCRTR1, MYLK, CD27, TLR1, IFNGR2, CXCR2, IL5RA, LRP5, AGTR2, PDGFRB, NGFR, CXCR1, IL1RAPL1, EDNRB, MRGPRX2, OXTR, IL6R, HTR1F, GCGR, ITGB4, TGFBR2, FSHR, FZD10, CCRL2, RAMP1, APLNR, EPHA7, NTRK3, SELP, EPOR, EPHA2, SDC1, INSR, UTS2R, ADCY7, F3, PTGDR2, RXFP4, TLR4, SDC4, SMO, LIFR, VIPR1, CD36, ERBB2, CD44, NPR2, HTR2C, TNFRSF10D, PLD2, TNFRSF6B, KIR2DL3, SDC2, EPHB3, FZD8, GNRHR, OPRL1, FLT3, ITGA2B, TNFRSF1B, CNTFR, EPHB4, NPY2R, AGER, BMPR2, IL6ST, CCR3, EPHB1, TNFRSF11A, NPR1, CXCR4, IL4R, AR, HRH2, ACKR3, MUSK, TNFRSF10C, GPC1, FZD7, KIT, FZD9, NPY1R, AVPR2, FZD1, IL13RA1, ACVRL1, AGTR1, IL11RA, CALCRL, IL17RB, PROKR1, EPHA6, IFNAR1, CD226, BMPR1A, TGFBR3, LDLR, TGFBR1, TIE1, ACVR2A, PLAUR, ITGA3, HAVCR1, ADCY1, FZD5, TNFRSF21, IFNGR1, F2R, KIR3DL2, NPY5R, NCR3, NRP1, IL13RA2, LPAR4, TEK, IL1RAP, NTSR2, ACVR1B, NTRK1, IGF2R, BMPR1B, IFNAR2, FPR1, FCGR2A, IL2RA, TNFRSF14, CCR7, EGFR, TNFRSF17, XCR1, MERTK, ITGB7, ITGA6, LGR5, CCR1, KREMEN1, TYRO3, SMAD3, FLT1, HRH3, CD151, ABCA1, ACVR1, AXL, PRLR, ERBB3, IL7R, IL21R, PROKR2, GLP1R, FGFR2, PDCD1, IL9R, FGFR1, RET, CCR2, TNFRSF1A, MET, CXCR5, PLXNA4, SSTR4, EPHA3, FLT4, LAT, EDNRA, CCKBR, TNFRSF13C, KIR3DL1, FZD3, CD40, KDR, IGF1R, ITGA1, GHR, THBD, BAMBI, NTRK2
